Paper: PMC6031652
Source: Rummagene, which extracts columns of genes from supplementary tables. Genes are given as human symbols even where the study used another organism, and not in the table's order.

Column: 41467_2018_4668_MOESM16_ESM.xlsx-Sheet1-Unnamed_3; 41467_2018_4668_MOESM15_ESM.xlsx-Sheet1-Unnamed_3
Caption: intron of SLC22A3 at 6:160851000-160854000 with Lp(a)-C (P = 4.5 × 10−8) (Supplementary Data 8-**13**)  Supplementary Data 13
Genes (158): KLHL8 LPL MLXIPL TIMD4 PINX1 ABCB11 SERPINF2 ILRUN ABCA1 GSK3B IRS1 HPR HBS1L OSBPL7 FAM117B TMEM176A INSR DNAH11 COL18A1 RAF1 GATA6 MET TOP1 MTHFD2L PDE3A LDLRAP1 PHC1 ST3GAL4 EHBP1 SBNO1 MTARC1 FN1 ASAP3 COBLL1 KLF14 TM4SF5 GPR85 UBASH3B VEGFA PABPC4 TOM1 MYLIP ANGPTL3 RSPO3 FRMD5 TTC39B CD300LG KAT5 SCARB1 ZNF274 CSNK1G3 IRF2BP2 FCGR2A PROX1 HAS1 FTO LRP1 UBE2L3 LCAT MC4R LRP4 PHLDB1 FAM13A GALNT2 CAPN3 HDGF PIGV LDLR MTMR3 NPC1L1 JMJD1C DOCK6 LILRA3 RBM5 PRKAG3 SORT1 HNF1A CTF1 EVI5 VLDLR PDXDC1 LACTB ABO PPP1R3B RMI2 ANXA9 ADAMTS3 ZBTB42 ADH5 CYP7A1 GCKR UGT1A1 APOB SMIM20 MAP3K1 APOE BRCA2 ERGIC3 KCNK17 TRIB1 PLA2G6 LIPC MSL2 CD36 RAB3GAP1 LIPG GPAM LRPAP1 SNX5 BRAP CETP FRK PPARA CITED2 CYP26A1 AKR1C4 STARD3 PXK SLC39A8 ZNF648 SETD2 MVK CMIP CHUK HNF4A ACAD11 PGS1 APOH ANGPTL1 SPTLC3 SPTY2D1 DAGLB DLG4 PLTP IKZF1 NAT2 CMTM6 INSIG2 AMPD3 ATG7 PEPD STAB1 NYNRIN PLEC SOX17 CILP2 GPR146 LPA MPP3 PCSK9 CPS1 CEP68 ANGPTL4 SNX13 ARL15 HMGCR HFE ABCA8

Column: 41467_2018_4668_MOESM11_ESM.xlsx-Sheet1-Unnamed_3
Caption: Fig. 24. The only genome-wide significant association was for an intron of SLC22A3 at 6:160**8**  Supplementary Data 8
Genes (142): MYLIP CD36 LPL RBM5 ABCB11 UBE2L3 KCNK17 ABO CMTM6 FAM13A SERPINF2 HAS1 RAB3GAP1 PPARA RSPO3 MVK LILRA3 IKZF1 VEGFA NAT2 ILRUN PIGV LPA SMIM20 UGT1A1 IRF2BP2 ZNF648 PHC1 PROX1 ST3GAL4 PLTP ANGPTL1 GALNT2 CHUK AKR1C4 ZBTB42 PDE3A KLHL8 APOB TM4SF5 PGS1 ACAD11 MSL2 AMPD3 PDXDC1 LIPG TMEM176A LRP1 KLF14 FAM117B GPR85 PABPC4 STAB1 EVI5 COL18A1 BRCA2 NPC1L1 STARD3 SPTY2D1 HBS1L CETP PLA2G6 CYP7A1 ERGIC3 TRIB1 CILP2 RMI2 HDGF MTHFD2L NYNRIN DLG4 LACTB GPR146 ADAMTS3 SNX5 APOE PINX1 TOM1 CITED2 MLXIPL LCAT LDLRAP1 ZNF274 TIMD4 FTO FCGR2A CAPN3 DNAH11 MTARC1 GPAM TRPS1 APOH CTF1 ANXA9 FRK COBLL1 EHBP1 PXK SBNO1 IRS1 ASAP3 ABCA1 PHLDB1 SNX13 GSK3B HFE HNF1A CMIP CSNK1G3 CYP26A1 CEP68 FN1 GCKR TOP1 UBASH3B DAGLB PLEC GATA6 MTMR3 BRAP HPR TTC39B PCSK9 INSR HNF4A ANGPTL3 LRPAP1 JMJD1C HMGCR PEPD VLDLR PRKAG3 SETD2 ADH5 PPP1R3B ARL15 SLC39A8 KAT5 LRP4 ABCA8 SORT1 LIPC

Column: 41467_2018_4668_MOESM10_ESM.xlsx-Sheet1-Unnamed_3
Caption: testing, we observed suggestive evidence for LPA in both coding RVAS tests (P = **7**)  Supplementary Data 7
Genes (158): FTO DAGLB JMJD1C PABPC4 RAB3GAP1 CMIP TTC39B SNX5 VLDLR STAB1 CSNK1G3 MET MVK BRAP HPR UGT1A1 IKZF1 TOM1 UBASH3B MTHFD2L KLF14 SMIM20 ZBTB42 KAT5 PRKAG3 RBM5 ASAP3 SETD2 LRPAP1 GPR146 DOCK6 CPS1 COL18A1 RAF1 TRIB1 PEPD FRK CYP26A1 ABCB11 DLG4 ABO HMGCR HFE HBS1L SNX13 FRMD5 LPA KLHL8 NPC1L1 TM4SF5 MYLIP FAM13A ABCA1 EVI5 AKR1C4 LRP1 APOB LIPG VEGFA PLA2G6 APOE TIMD4 EHBP1 ANGPTL3 ILRUN RSPO3 CETP CILP2 MC4R CTF1 IRS1 CD36 ADH5 ST3GAL4 MAP3K1 HNF4A INSR CYP7A1 HNF1A ANGPTL4 ARL15 PDXDC1 SORT1 GALNT2 PIGV CMTM6 FCGR2A PDE3A SOX17 LILRA3 CD300LG COBLL1 CHUK PXK SCARB1 ATG7 ACAD11 PROX1 SBNO1 ZNF648 PCSK9 FN1 PLTP CITED2 LDLR AMPD3 KCNK17 PPARA STARD3 MTARC1 PPP1R3B LCAT LPL GPAM GATA6 TRPS1 SPTY2D1 ANXA9 BRCA2 CAPN3 UBE2L3 PGS1 MTMR3 INSIG2 SLC39A8 LDLRAP1 OR4C46 RMI2 ANGPTL1 CEP68 APOH IRF2BP2 ZNF274 MSL2 GCKR LIPC SERPINF2 ADAMTS3 MLXIPL ERGIC3 GSK3B TMEM176A GPR85 OSBPL7 DNAH11 PLEC FAM117B PHLDB1 NAT2 LRP4 LACTB NYNRIN HAS1 SPTLC3 HDGF PHC1 PINX1 ABCA8

Column: 41467_2018_4668_MOESM9_ESM.xlsx-Sheet1-Unnamed_3
Caption: for LOF and missense deleterious mutations, 1 × 10−4 for non-synonymous mutations (Supplementary Data **6**)  Supplementary Data 6
Genes (151): HFE ERGIC3 LRP1 CETP ABCB11 CEP68 PLA2G6 PABPC4 SCARB1 SETD2 AMPD3 ABCA1 DLG4 LPL BRAP LACTB PHC1 SORT1 FTO ACAD11 IKZF1 KAT5 NAT2 HNF1A PLEC PDXDC1 CD36 GPR85 COBLL1 FN1 ZBTB42 NPC1L1 IRS1 TMEM176A LDLR EHBP1 MTARC1 MYLIP BRCA2 UGT1A1 PLTP RBM5 STARD3 GATA6 JMJD1C ANGPTL4 NYNRIN HNF4A ASAP3 INSIG2 FRK MSL2 LRPAP1 ST3GAL4 GSK3B HDGF MTMR3 RMI2 CYP26A1 FCGR2A GALNT2 IRF2BP2 TRIB1 LILRA3 LRP4 APOB SBNO1 UBASH3B CMIP UBE2L3 SNX5 HBS1L ABCA8 APOE SPTLC3 CYP7A1 APOH PRKAG3 TTC39B PPARA PXK FAM117B RAB3GAP1 SLC39A8 ANGPTL3 PIGV CILP2 VLDLR CMTM6 MAP3K1 LPA COL18A1 SPTY2D1 KCNK17 ANGPTL1 ILRUN GPR146 SERPINF2 EVI5 TM4SF5 TOM1 CAPN3 CPS1 CITED2 TIMD4 ABO LIPC GPAM LDLRAP1 PPP1R3B MC4R CHUK OSBPL7 SOX17 TRPS1 PEPD CTF1 ARL15 PHLDB1 MVK FAM13A HAS1 DNAH11 INSR KLHL8 KLF14 ADH5 MLXIPL GCKR DAGLB PINX1 STAB1 LIPG AKR1C4 SMIM20 CD300LG ZNF648 ZNF274 ADAMTS3 LCAT PDE3A MET PGS1 ANXA9 HMGCR HPR ATG7 PCSK9 VEGFA FRMD5 PROX1

Column: 41467_2018_4668_MOESM8_ESM.xlsx-Sheet1-Unnamed_9
Caption: = 0.88 and overlies significant H3K4me3 and H3K27ac peaks (P < 1 × 10−2) 7,**5**  Supplementary Data 5
Genes (7): IGF2R SLC22A2 MAP3K4 PLG LPA SLC22A3 PNLDC1

Column: 41467_2018_4668_MOESM7_ESM.xlsx-Sheet1-Unnamed_4
Caption: average, LPA locus genetic variants yielding a 1 SD increase in Lp(a) yield a 0.**4**  Supplementary Data 4
Genes (7): SLC22A3 WTAP MAP3K4 LPA SLC22A2 PLG SLC22A1

Column: 41467_2018_4668_MOESM12_ESM.xlsx-Sheet1-Unnamed_3
Caption: kb away, mitigated the observed association (P = 4.3 × 10−3, Supplementary Data 8, **9**)  Supplementary Data 9
Genes (139): PLA2G6 KAT5 PINX1 CSNK1G3 ABCA8 HNF4A LRPAP1 TM4SF5 TIMD4 AMPD3 APOB ANGPTL1 PPP1R3B TTC39B CAPN3 OSBPL7 ERGIC3 MTARC1 ABCB11 GATA6 PHC1 GPAM STAB1 PLTP ABCA1 CYP26A1 SERPINF2 MYLIP CD36 ANXA9 DAGLB GSK3B IRS1 TOM1 ZNF274 TRIB1 MLXIPL MVK PEPD SETD2 ZNF648 SBNO1 IKZF1 CMIP RAB3GAP1 ZBTB42 HAS1 CTF1 MAP3K1 BRCA2 CITED2 VLDLR CHUK FTO LPA JMJD1C COBLL1 MET HMGCR CETP INSR AKR1C4 ASAP3 PCSK9 PRKAG3 PPARA GALNT2 ADAMTS3 DLG4 NAT2 HDGF FN1 MTMR3 FAM13A PHLDB1 GCKR HBS1L BRAP GPR146 LCAT KCNK17 EHBP1 UGT1A1 UBE2L3 LIPG PGS1 LDLRAP1 ILRUN LPL SMIM20 SNX5 UBASH3B PLEC GPR85 PDE3A APOE SPTLC3 MTHFD2L CYP7A1 KLHL8 TMEM176A FCGR2A TRPS1 CMTM6 COL18A1 SPTY2D1 PXK ARL15 EVI5 ANGPTL3 NPC1L1 APOH VEGFA CILP2 MSL2 HNF1A FAM117B PIGV LACTB CEP68 PROX1 LILRA3 HFE STARD3 RMI2 LRP4 DNAH11 IRF2BP2 SNX13 PABPC4 LIPC INSIG2 HPR PDXDC1 FRK SLC39A8 ABO SORT1 KLF14

Column: 41467_2018_4668_MOESM13_ESM.xlsx-Sheet1-Unnamed_3; 41467_2018_4668_MOESM14_ESM.xlsx-Sheet1-Unnamed_3
Caption: Supplementary Data 10
Genes (160): SNX13 LCAT KLF14 BRAP UBASH3B SLC39A8 LRP4 GSK3B GPR85 OSBPL7 HBS1L ANGPTL3 SORT1 MSL2 IRF2BP2 LILRA3 CAPN3 CD36 FRMD5 AKR1C4 TOP1 CMTM6 TOM1 ANXA9 ARL15 HDGF ABCB11 FAM117B BRCA2 CTF1 HAS1 APOB CMIP DOCK6 DAGLB FTO LRP1 PLTP ZNF274 ABO SPTY2D1 NAT2 CITED2 CEP68 JMJD1C SNX5 CYP7A1 SBNO1 ATG7 EHBP1 VLDLR PABPC4 HPR APOE ZNF648 PXK PLA2G6 FRK VEGFA MET LDLRAP1 CPS1 LPA LIPG RBM5 STARD3 CILP2 LDLR ANGPTL4 ERGIC3 CHUK DLG4 PROX1 APOH KCNK17 CD300LG STAB1 SETD2 LACTB COL18A1 PPARA CETP MVK IKZF1 ASAP3 IRS1 HFE INSIG2 PGS1 SERPINF2 GPR146 TMEM176A CYP26A1 MYLIP INSR ADH5 PDXDC1 MTHFD2L NYNRIN ABCA8 UBE2L3 PEPD MAP3K1 ANGPTL1 ABCA1 SCARB1 TRPS1 PHC1 AMPD3 KAT5 MC4R FAM13A GPAM TRIB1 MTARC1 MPP3 ILRUN LRPAP1 ACAD11 FCGR2A PPP1R3B MTMR3 ADAMTS3 GALNT2 FN1 PHLDB1 PDE3A TTC39B PLEC PINX1 RAB3GAP1 RSPO3 ST3GAL4 COBLL1 KLHL8 HMGCR HNF4A LPL CSNK1G3 SPTLC3 GCKR NPC1L1 SOX17 TM4SF5 GATA6 DNAH11 HNF1A SMIM20 MAFB LIPC UGT1A1 PIGV MLXIPL TIMD4 RAF1 RMI2 PCSK9 ZBTB42 PRKAG3 EVI5

Column: 41467_2018_4668_MOESM6_ESM.xlsx-Sheet1-Unnamed_2
Caption: performed at the cohort-level and followed by trans-ethnic meta-analysis. We analyzed a total of **3**  Supplementary Data 3
Genes (800): VIPR1 DMRT1 SLC4A2 ATG5 RNF6 PHF21B CUL7 MAT1A TANGO6 SYTL3 MYO16 PDLIM5 SVIL DLGAP1 FRYL GRAMD1B BRD1 GCDH GALNT14 IKZF5 POLE4 TRAPPC9 SAMD12 CELF2 LZTFL1 OMA1 ZNF280A PDCD11 COX10 GPR158 MSI2 CDH4 ATP11A DACH1 SNTB2 NKAIN1 NLGN1 CHRM2 RCN3 TJP1 HIC1 PPP1R14C TSHR UTRN ATPAF2 CLDN4 TSHZ2 HLA-DQB3 AGPAT4 ITGA9 TOPAZ1 ADAMTS17 HSD17B4 BCAM MALT1 MOB3B PACRG NTM LINGO1 TNFRSF11A MFSD12 XYLT1 STK10 ABLIM2 DNAJC25 AGAP1 RAB3IL1 ASIC2 BICD2 LTO1 MRC2 TMPRSS15 DAB1 ECI2 VGLL3 TMEM184B SLC27A6 FSCN2 GPC6 ECM2 UPP2 LHFPL3 SCNN1B SLC7A13 GAP43 ANKRD27 PCDH15 SEMA6D AOPEP POLR2A EPHX2 RASA3 TTLL7 DOCK8 SHROOM3 AK3 PRR5-ARHGAP8 ZNF608 APOE PLA2R1 LARGE1 HMCN1 PDLIM7 LRRC36 RYR2 STARD13 ZFPM2 C18orf54 CSMD2 SEMA3D MRPL18 CTDSPL2 TIMM10 ZBBX PDE9A UVSSA DIPK2A PRKAG2 CXCR1 MAP3K4 MAS1 ZC3H12D RAVER2 CBLC PARL SAMD5 CD58 ITIH5 MBD5 H4C7 CDK18 TDRD9 WWP1 USP42 HLA-DQA2 FBXO38 KCNQ4 RORA RBFOX3 MAST2 LYPD2 ATP5IF1 CDH17 FNDC1 RMC1 SLC35F4 FOXP1 DOK6 PALD1 NOX3 XPO6 BAIAP2L1 PARVB C3orf52 MACF1 LAPTM4B PI3 SYNE1 SNX9 CD163L1 PLG ITGB2 FAM81B BIRC7 PFDN4 WWOX FLT4 CLVS2 MAPK4 ZNF280B MICAL3 ZNF536 OXNAD1 FREM3 COMT TRIML1 ALG8 TRAP1 CTIF LSAMP ARMC3 IQCJ-SCHIP1 GTPBP1 PRKCB PARD3 REV1 CEP128 CACNA1C ZNF331 SYCE2 COBL TOMM40 RIN3 AP4E1 JUNB DDI2 SNRPN CYFIP1 CCNG2 FARP1 ADAMTS3 SLIT2 CLVS1 MARK3 LAMA5 OTOGL VPREB1 MYRFL SPIDR PCSK5 CREBBP HLA-DQB2 DPEP1 MAPKAP1 TOGARAM1 AFF3 SOX13 LIMD1 LRRTM4 SYN3 MUC13 PGS1 HDAC1 SLMAP POLR1F UMAD1 TMEM132D TIAM1 BCL7A CDH1 PID1 CACNA1D C19orf44 SH3BP5L TTC8 CA10 LRP1B CSMD1 CTCF SLC4A4 RAB3IP ZCCHC14 NT5C3B MYO10 CCDC62 FBXL17 KHDRBS2 ZNF543 CHST8 TMEM132B KNTC1 ADRA1A FXYD2 KALRN PTPRR CLASP2 NCBP1 PPP1R3A C10orf88 DOK3 SPRN PHACTR2 ZDHHC1 KCNH5 SESN2 CABYR TMEM71 AKAP12 LPL PARVA CLEC2L LINGO2 ITGAE ROPN1L F13A1 ADGRL4 GMDS FAM168A MYO3A COG2 RFLNA CCNT1 C9orf153 QKI CLCA1 RIT2 KLC4 CKAP4 MLLT6 ATP6V0D1 NPFFR1 LAMB4 NDUFS4 ZBTB40 ZCCHC17 NDST3 DIP2A LMO2 GPATCH2 CRYGC SLC13A1 SDK1 NINJ2 TIAM2 PPP1R1C ANKRD17 ADARB2 MIOS COL28A1 NEGR1 GRIK2 ITFG1 TRARG1 SIM1 XRCC1 ZNF638 VPS33B BMP8A PAIP2 WIPI2 ZNF532 LCN9 NECTIN2 WDR86 PNPLA5 DNAJC6 EFCAB6 NRF1 FBP2 ARL15 BCR PRMT7 CTNNA3 B3GLCT HNF4G GNA13 UBE2J1 TJP2 THBS2 DPH3 NUP214 PLCB4 ALDH1B1 PRDM11 ARL16 TRAF3IP3 TRPM3 BEAN1 NUP85 ARL8B ZNF675 PRRC2B SH3BP4 CCDC152 FGF18 CLIC6 CLSPN COL15A1 PTEN MATN4 ZFP42 MYH14 ZFP90 GNB5 CHD2 CNTN4 EFNA5 GAS7 ATP2B2 PUM3 SLC7A1 CLCN7 PRR18 BACH2 SDC3 HTR4 POLD3 ZSWIM5 MTG2 ALMS1 FKBP10 CAPRIN1 CRADD XPA RFTN1 MPPED1 PRKCE CFAP74 SENP1 BBX PCOLCE2 ZNF283 FBXL7 NRG1 PRAME FBLN5 CELF5 TCP1 IGF2R DROSHA ZW10 LMX1B CADPS2 DPP10 FAT1 LDLRAD4 RBL2 FCER2 SPSB1 ETNPPL SYNJ2 ASCC3 PPP1R12A ST6GALNAC2 PPM1K CAMSAP2 CDH13 STX8 MYO3B MKX PRKACB RNFT2 VAPB MYO5C OXR1 OSBPL2 APOC1 ADAMTSL3 DNAJC12 TSTD2 TMEM106B ECE1 STRN4 TOM1L2 RPS6KA2 EXOC2 VEPH1 TSBP1 CENPS-CORT GABRP ADAMTS2 KCNK2 TACR1 ADAMTS7 ATXN10 GNA14 GSE1 TMEM165 L3MBTL1 TSPEAR CELSR1 CDH12 PIEZO2 PPA1 NR3C2 H3C7 ARK2C ZMAT4 PBX3 SLC29A4 MOXD1 TRMT9B RXRA FRMD5 ZNF365 DGKB KIF5C TRAPPC6A CD96 HK1 ERCC8 SLC22A1 TAF5 NOS1AP TULP4 OPCML CFAP299 FILIP1 ALK ITGB5 PIK3R3 TINAGL1 TBX18 EBF1 MYOM1 ANKRD40 TTC39B DIXDC1 SLX4IP ARID1B IRAK2 TFDP1 TNRC6C TCAIM CD55 PEMT FSTL4 RAPGEF1 SH3RF3 TRANK1 LPA ST6GALNAC3 JOSD1 S100A7 TENM2 FHIT KCNMA1 DPM1 SLC9A9 DNAJC8 GLDC OR10A6 CREB5 PTK2B SLC60A1 VWDE CDKAL1 SORCS2 METTL24 GABRG3 THG1L UST RIPOR2 NLRC3 ERICH3 PLEKHG5 UCMA OR5K2 NR2E1 RRAGD NELL1 FSAF1 CSTA QRFP DNM3 SERAC1 HHIP RXFP1 RAB3A RTN4IP1 PRKN DSCAML1 GRIK4 KCNE1 UGT1A10 PRP4K GALNT7 CALU MTOR RAI1 RNGTT ARHGAP26 ATP6V0A2 ROBO2 RGS7 KIAA1217 NHLH1 IMMP2L ERICH5 NAT1 WTAP IPCEF1 SNX8 CERS4 CDH3 MATN2 PLAGL1 IL18RAP MRPS22 PDS5A IQUB TMEM273 ASB15 SST RBP4 NLRP10 WDPCP PLSCR2 TRDN CD44 FOXN3 FGF1 KCNH7 EXTL3 NSUN6 UBR3 HMCN2 GHRH SLC14A2 FSTL5 RCAN1 SHC2 YJU2 ACAN SLC22A25 TAGAP RAB10 CD34 BSDC1 SIL1 PPIL1 ACAT2 EPC2 OSBPL1A SLC7A14 PTK7 NUCKS1 TBC1D32 SLC30A10 SAFB RBFOX1 ANO5 BAIAP3 SLC1A2 FRMD4A CCNT2 BCAT1 OTOL1 HDAC7 SLX4 ADK TCF4 HCRTR1 TANC1 ALPK2 FAM149B1 RPH3A DENND5A TMOD1 NOSTRIN FLI1 CFAP77 DIRAS2 CAP2 ZBTB9 C17orf78 OR10A3 CMTM2 EYA2 COG3 CALN1 ASTN1 GDI2 ZNF236 PTPRZ1 RBM47 SOD2 AP3D1 SPIRE2 PHF1 ACYP2 RFX8 GTF2H5 ROBO1 ANKRD16 PPP1R37 STX11 ATAD2 LAPTM5 ZKSCAN3 EZR SMYD3 ACSM4 OTOG PDE4D PKD1L1 PPP1CB HSD17B3 SLC22A3 SIMC1 LRP6 OPRK1 ATAD2B KIF26B ADAMTSL1 UPP1 PGA3 CDC42EP3 IFT54 NDRG1 MTSS1 NPFFR2 DZIP1L PRKG1 PTPN12 USP28 MYO15B MYPN MAML2 COL16A1 COG6 ASPG TNFSF11 FAM228A IFT52 DAGLA TMEM181 DIAPH1 AGO4 TOP3A CCDC6 KIAA0930 KCNQ1 ITPK1 COL14A1 SGCZ SLC24A4 SOHLH1 NPAS2 HAS3 NMNAT3 PRDM16 NIM1K LAMA2 LYPD6B CNTNAP2 NFIC DNHD1 PNLDC1 KIAA2013 NKAIN3 DGKG TNS1 JADE2 THRB CLMB CERS6 ECT2 HPSE2 CCL28 MACROD2 IL17RD STX19 POLN PNPLA3 DICER1 ACSL6 PDE7B CCDC146 ENAH INSC EPS15 FKRP TNFRSF1A NRXN1 TTLL11 FAAP100 CCDC68 SLC39A13 TAX1BP1 POMT1 HHAT LY86 STAP1 ADCK1 SEMA4D ZDHHC14 GNG7 GALNT15 USH2A GCNT2 GADL1 PRKD2 TNC PPIL4 MICAL2 DLG2 ELMO1 GPD2 RASGRP3 NKAIN2 ANKS1B UNC93A S100Z VIPR2 ATP1A2 ARSG APLNR DACT3 TCF7L2 RSPH3 SLC22A2 MIPEP NRCAM ADGRL3 ABCC5 PKD2 SFSWAP ARHGAP15 PDE11A PRELID2 TEKTL1 LCE2C ELK4 EIF5B CBY1 FHL5 ABI3 SH3TC2 ROR2

Column: 41467_2018_4668_MOESM6_ESM.xlsx-Sheet1-Unnamed_6
Caption: performed at the cohort-level and followed by trans-ethnic meta-analysis. We analyzed a total of **3**  Supplementary Data 3
Genes (104): DNAH11 SCARB1 UGT1A1 UBASH3B DLG4 PPP1R3B TYW1B INSIG2 PRKAG3 PLA2G6 TOM1 HFE TIMD4 APOA1 ADH5 ABCA8 BRCA2 SORT1 JMJD1C COL18A1 LRP1 PROX1 ACAD11 LDLRAP1 IKZF1 GPR146 LPA ADAMTS3 ATG7 RSPO3 RAB3GAP1 ABO CYP26A1 VLDLR SPTLC3 SBNO1 PEPD APOE ZBTB42 NAT2 SOX17 PINX1 PXK APOH ZNF274 ABCB11 MLXIPL VEGFA MTARC1 DAGLB ASAP3 FAM13A GPR85 UBE2L3 PPARA RMI2 MAFB MYLIP EHBP1 LRP4 KLHL8 IRS1 PIGV MTMR3 MTHFD2L TTC39B MSL2 MC4R FRMD5 CHUK PGS1 LCAT BRAP AKR1C4 FTO LPL CD36 FCGR2A CD300LG GPAM GALNT2 ANGPTL4 TMEM176A LACTB HNF4A ILRUN INSR SNX5 TM4SF5 TRIB1 PLTP LIPG PCSK9 APOB ARL15 FRK MAP3K1 PABPC4 LILRA3 PHLDB1 STARD3 KCNK17 SERPINF2 ZNF664

Column: 41467_2018_4668_MOESM18_ESM.xlsx-Sheet1-Unnamed_6
Caption: locus from the main lipids (LDL, HDL, TG, TC), as listed in Supplementary Data **15**  Supplementary Data 15
Genes (167): GPAM STAB1 SORT1 PPARG OR4C46 KCNK17 PROX1 CPS1 KLHL8 INSIG2 NAT2 ANGPTL4 ZNF274 ABCG5 RAB3GAP1 FN1 GPR85 RBM5 TIMD4 HMGCR INSR LPL PLA2G6 BRAP AKR1C4 ABCG8 RMI2 HDGF FRMD5 TMEM176A MLXIPL PLEC ADAMTS3 UBE2L3 CSNK1G3 MET CD36 CITED2 TYW1B MSL2 UBASH3B CYP26A1 ABCB11 PPARA LACTB PDE3A SNX13 APOA1 ERGIC3 PGS1 SMIM20 SOX17 CETP PHC1 CYP7A1 GPR146 ZNF664 ANGPTL3 FAM13A LDLR SPTY2D1 GATA6 PRKAG3 ATG7 HFE ANGPTL1 PIGV CEP68 ABCA8 IRF2BP2 MTMR3 DLG4 CD300LG MVK PHLDB1 SLC39A8 ASAP3 TTC39B UGT1A1 FRK COL18A1 ZBTB42 SERPINF2 TRPS1 SPTLC3 MAP3K1 TOM1 BRCA2 LRP4 DAGLB HNF1A CMIP VEGFA MTARC1 GALNT2 HPR ARL15 COBLL1 MTHFD2L APOE LILRA3 HAS1 OSBPL7 CHUK PABPC4 LPA LDLRAP1 ADH5 VLDLR TOP1 IKZF1 MPP3 ABCA1 PCSK9 SETD2 CTF1 GCKR AMPD3 KLF14 SBNO1 HBS1L ILRUN DNAH11 ST3GAL4 EVI5 CMTM6 APOH NYNRIN LCAT GSK3B HNF4A FCGR2A ACAD11 FAM117B TM4SF5 EHBP1 PDXDC1 PINX1 JMJD1C LIPC SNX5 IRS1 STARD3 LRP1 FTO MYLIP PLTP PEPD TRIB1 DOCK6 ZNF648 SCARB1 CAPN3 PPP1R3B PXK NPC1L1 ANXA9 CILP2 APOB MAFB RSPO3 KAT5 ABO MC4R LIPG LRPAP1 RAF1

Column: 41467_2018_4668_MOESM5_ESM.xlsx-Sheet1-Unnamed_2
Caption: common variant (MAF > 0.1%) association analyses using a linear mixed model, conditioning on KIV**2**  Supplementary Data 2
Genes (786): RXRA SHANK1 CSMD1 FERMT2 TRAPPC12 AK4 CAB39L DGKI GRK5 BTBD9 DPP6 ZSWIM2 WDTC1 SOD3 ACVR1 IFNAR2 NRG3 TAOK1 ABR MGAT5 TGS1 TPRG1 SDC2 NSG2 AGAP1 ABCA13 CACHD1 SPATA6 DNAH14 GNA14 RIMS1 PLEC SLC19A2 OTOA SPRED2 FER EVA1C INTS3 ARID1B OSTN FOXK1 CHL1 MTSS1 BRI3BP FTO WWTR1 HAPLN1 CNTNAP3 MCF2L CDH13 MON1B SENP1 GABRR1 UBE2L3 TXNDC15 FMNL2 MYH9 APBA1 LSAMP SERTAD2 WDR81 NRG1 ATP1B3 AICDA ARAP2 EPGN LINGO2 RUSC2 TINAG ABLIM1 KCNT2 TP53RK PRICKLE2 GASK1B ZNF577 GPC6 ADGRE3 OTOGL STIP1 PARD3 ACVR1C RGS12 YBX3 DRC9 CFAP210 SIPA1L2 ZNF385B ZFPM1 BTAF1 FITM2 PNLDC1 ARHGEF28 TANC1 IFI27 PCYT1A PRKAA1 MYO16 BTG4 CAMSAP2 PISD NELFA STAT4 ADCY10 TBC1D12 FEM1B USH2A TMPRSS15 NLRC4 SCMH1 SNX19 TEF GAREM1 MLC1 NDUFA8 HFM1 LPAR2 DTNA ITPK1 MORN5 CSGALNACT1 ENTREP2 OR2L13 TMEM26 SERGEF ABCA1 RBFOX3 XKR5 PLCB4 OR8B8 WAC AMIGO1 ACAT2 PLIN4 RNF13 TRAT1 NDUFB2 PLXNA4 MAGI1 NMD3 TEC DENND5B CHD6 RAB11FIP4 PLG VAT1L ADRB1 CADPS CTNNBL1 SPSB4 MTRF1 MCOLN2 KCNS3 ZNF707 STX7 NFXL1 INPP4B OR10H4 TTLL11 KRTAP19-1 FSTL5 ARHGEF3 AADAC AEBP2 EMCN PMM2 LIPE SHISA6 SORBS2 SLC22A3 CELSR2 UVRAG TCERG1L CTRB2 CAMLG DDO TCF12 CMYA5 BEND4 KIF26B C1D PKNOX2 TEAD1 EPHA7 ZNF214 PTPRM TBC1D19 SLC6A17 SMURF2 GUCY2C TLE1 SMPD3 THEM4 TBC1D15 PAN3 COL11A1 MGLL TSPAN15 ANGPT1 FAM13A SNTG2 PLCE1 TASP1 SH3BP5 CDH11 DYRK1A RLN3 SYT17 EML1 NLGN1 RASSF2 IL1RAP SHQ1 DDX46 TDRD9 LPCAT2 VNN1 PITPNC1 EMB MRPS9 TSHR FERMT1 PDE6A SLC24A3 ZFP64 ART3 CARS2 EPB41L2 PRSS51 IGF2R PRDM16 IGFBP2 CPA4 CNTN6 EPHA6 SPTLC1 MCTP1 EPS15L1 GDAP1L1 TPH2 ATXN7L2 SLC12A3 CENPP ADCY1 C1GALT1 PARP8 MYOM1 MROH1 EPB41L4A KLK1 PDE1A SEC24A MEOX2 SUPT3H NUP98 LAMB4 CMIP NTN1 GPR176 HDAC5 GBE1 ST8SIA4 HOXD10 ESR1 SGPL1 NANOGNB PCSK5 MKLN1 EIPR1 XXYLT1 IKZF2 CTDSPL DNMT3A BICD2 PSEN1 ALG14 PRMT3 CCDC149 UNC5A CASP9 EIF3E PTPRD MTUS1 VAV2 NT5C1B-RDH14 SEMA5B NPAS3 BFSP1 PCED1B EML5 RRP12 ADPRHL1 ROR2 RFLNA FAM50B ASXL3 PRKN AUNIP NKX1-1 LPA DISP1 RALYL IMPA2 NRROS PCDH15 NKAIN2 BABAM2 ERBB4 PDZD2 MYBPC1 NAALADL2 CPQ GALNTL6 CSF1 ASTN2 AKAP19 CACNA1A CD247 LRRC72 PPFIA2 PIWIL3 MSLN LAMB3 ACACB DSCAM PAX5 FRMD6 ESRP1 DAB1 ROBO1 P2RX5 GTF2H5 DPY19L4 RNGTT RFX3 PYGL ACSL6 PPP3CA ADNP AFDN PADI4 CETP SCN1A NME7 CLEC20A OTUD7A UTS2B CCDC124 LEPR ATG10 MACROH2A1 CDH4 CDH20 PGCKA1 IFI27L2 TLE5 CAMK4 SP140 SMAD7 SEMA4D KCNH1 CPN2 TULP1 TRAK1 RPUSD4 PACSIN2 SNTG1 FSD1L SORCS2 CASP12 TOM1 BCAR3 GLIPR2 PTS CHST8 LRP2 PFKFB3 TPD52L2 COL11A2 FAM135B MAP2K4 EPB41 NLRP8 HCN1 SNX29 ERGIC1 MCPH1 ZSCAN5C NAV2 CAPN13 ADGRB3 EFCAB8 KCNC4 RBFOX1 CNTN4 DNAH9 SYNJ2 RFX1 WDFY4 ADAM12 CTNND2 SLC22A23 MYZAP CPLX1 CDKAL1 PCDH7 PTGIS PRR21 LHFPL2 TFRC ERO1A NTRK3 LLGL1 ERI1 KLHL1 ZDHHC14 BHLHA9 MTHFD1L FAXDC2 SUMO3 FKBP2 TAFA2 AGBL4 NUMB HOXD9 RAMP1 WWOX MAP4K5 BAZ1A RAD51B CRB1 FEZ2 RNF38 MEX3C SH3TC1 PARVB PIK3CD PCDH10 SRPRB KRTAP5-5 KAZN PPARG FPR3 ZNF385D CDH12 NEDD4 TOP1 TXK FARSB SPRYD7 C1orf21 ATP9A VKORC1L1 EPB41L3 TENM4 MYEOV LARGE1 ZNF423 ALK TAFA3 LBH POLA2 CNTNAP5 KCNMA1 ADIPOR2 ASAP1 MAP4K4 S100A10 PLEKHH2 EGR2 TMC1 GRIN2A MACROD1 SMCO1 TBCK RNF111 MARCO DCUN1D2 BIRC6 BANK1 SLC24A4 PROX1 PTGER2 TMEM132B PODXL SIM2 SLC27A6 TRMT6 ATRNL1 CRADD CDH18 THSD4 RBPJ DCAF15 PCTP SLC4A4 C5orf24 NTNG1 GALNT7 ATP13A1 TCFL5 PKD1L1 SH3PXD2B EGLN3 CLASP2 CTBP2 TTC27 UPK3B LAMA2 HMGCLL1 PIEZO2 PAQR3 VEPH1 DGKB ZPR1 EREG HECW2 HKDC1 TPK1 KSR2 RTF1 ATXN1 MUC4 CTNNA2 DEFB110 LYPLA1 RIN3 KLHL32 ESR2 ZDHHC20 RNF220 ETV6 CD86 MBD5 DNER SLC22A1 PTPRE ZNF649 GAK GPR108 ORC4 PDE4D ALDH8A1 CCDC181 CCDC88A PPP2R2D CHRM3 PLCG2 KCNQ3 RBMS2 SFI1 RMND5A KCNH8 LHPP IQCJ-SCHIP1 SAR1B BIN3 PPARGC1B JHY HMBOX1 OIP5 FRMD3 EXD1 CDC42EP2 S1PR3 TLN2 TNIK ITFG1 EPC2 CHD8 SH3RF3 ADGRE2 ANO6 LLGL2 TMEM132D CPNE4 FLII PRKCZ KCNIP4 LARP1B PIK3C3 AK5 PLA2R1 SGPP2 ADCY5 ATRN HBS1L PTTG1IP CYTIP SCARB2 ZFPM2 INO80 DIDO1 ADAM9 RASSF6 DCC PRKCA HDAC4 SGMS1 PPP2R5E TARS1 PPIG GLT1D1 DEFB113 STYX HSD17B6 ATP2C2 SPON1 ZNF536 TRPT1 JAKMIP1 TFB2M KLF12 MAS1 RGS5 CD6 BCAS3 UQCRC2 ARFGAP3 MYO10 LRRFIP1 COL12A1 CLN6 EVL EIF4G3 LDLRAD4 ETV1 CA10 LYN SCP2 SLC24A2 PDE7B WDR41 CHAC1 BMPER LHFPL3 PSRC1 ALB MAP3K4 CCIN TMEM201 UNC13B VSNL1 KAT6B BRAF RPS6KA2 CFAP251 MRPS17 PARK7 TTC33 PTPRU ASPSCR1 CD109 RGS7 HAS2 TCF7 VEGFC JADE2 CXCL8 HDAC9 HS3ST4 ZHX3 CHMP3 WHRN XRN2 TSHZ3 SNX6 CNIH1 ZFYVE28 TACC2 LSP1 GMIP SLC35D4 PAPSS1 PLPP3 NRXN1 RNF4 XPO5 SCARB1 ADARB2 BUD13 EDIL3 RBM44 APC2 BNIP3 SPATA13 SOSTDC1 RASGEF1C SLC22A2 DLGAP1 MOB3A AKAP12 VIPR2 POR AKAP6 CDK14 PDE11A OR7A5 RPA3 PAX7 GMDS NECAB3 MYO9B C1orf159 BDH1 AGPAT4 CYFIP1 XKR6 MYOM2 MTA3 ERCC1 HNF4G PDE1C ZBTB41 TNR PF4V1 PLEK AGBL1 PRKCE FOXP1 UST GPR141 PREX2 CNTNAP2 ATP1B1 WASF3 SEMA3D CRIP1 PRKG1 IL17RA PLCD3 DRC11 TNFSF18 TRPM3 SLC1A2 CTNNA3 ST18 SAMD12 FARP1 SYNPR CALN1 CGNL1 ZDHHC7 SNU13 CEP152 ATP13A3 NR3C2 NTNG2 FUT8 PARD3B VLDLR ZNF280D ZWINT TBC1D32 WDR27 BCL11A ZNF277 TNK2 LRP8 TTC21B ADGRL3 PSMD9 RILPL1 SMARCA2 TRIP12 ADAMTS3 IQCN MUC16 RPH3AL SKP1 MICU2 UMODL1 SCN10A SASH1 TDRD7 ZNF724 MAST2 CEP43 NTRK2 SCN9A PDSS2 SLC43A2 ADAM10 CTNNA1 DMXL1 SPRED1 ST8SIA5

Column: 41467_2018_4668_MOESM5_ESM.xlsx-Sheet1-Unnamed_6
Caption: common variant (MAF > 0.1%) association analyses using a linear mixed model, conditioning on KIV**2**  Supplementary Data 2
Genes (106): ABCA1 SMIM20 PDE3A SNX13 FAM13A KLF14 HDGF ABCA8 PHC1 TRPS1 PINX1 GPAM AMPD3 SBNO1 GPR85 CYP26A1 DAGLB GCKR HMGCR PLEC CEP68 SPTLC3 LPA VLDLR HPR SNX5 ANXA9 HBS1L GPR146 ABO CPS1 ZBTB42 GALNT2 CETP ILRUN COL18A1 CILP2 NYNRIN LPL SORT1 ST3GAL4 RAB3GAP1 TOM1 FAM117B TOP1 TRIB1 SERPINF2 SLC39A8 PROX1 INSIG2 ARL15 NAT2 INSR APOH HNF1A LIPG PLTP APOE ADAMTS3 TYW1B SCARB1 PPARA VEGFA ANGPTL4 LDLR MAFB SOX17 CMIP HAS1 IRS1 LRPAP1 DNAH11 SPTY2D1 UBE2L3 FTO PGS1 HNF4A MVK MYLIP MPP3 APOB PPP1R3B UBASH3B ABCG5 MTARC1 RMI2 MTHFD2L KAT5 JMJD1C CAPN3 ADH5 TMEM176A KCNK17 PEPD IKZF1 LCAT ANGPTL1 MC4R ACAD11 LACTB ABCB11 AKR1C4 APOA1 LRP1 LIPC ATG7

Column: 41467_2018_4668_MOESM4_ESM.xlsx-Sheet1-Unnamed_5
Caption: LPA locus variants, namely rs3798220 and rs**1**  Supplementary Data 1
Genes (13): MAP3K4 PNLDC1 TCP1 IGF2R SLC22A3 AGPAT4 SOD2 ACAT2 SLC22A2 PRKN PLG MRPL18 LPA
